Paper: PMC13687445
Gene lists read by software from the paper's tables and supplementary files (Rummagene). Names were converted to human gene symbols, whatever the organism studied; row order is not kept.

Column: v1.xml-TABLE_4-Target; v2.xml-TABLE_4-Target
Genes (12): TNFRSF17 CD19 ROR1 CD5 CD37 IL3RA GPRC5D CD7 CD38 TNFRSF8 CD22 CD70
